Paper: PMC11288038
Gene lists read by software from the paper's tables and supplementary files (Rummagene). Names were converted to human gene symbols, whatever the organism studied; row order is not kept.

Column: msphere.00301-24-s0006.xlsx-Sheet1-Unnamed_3
Genes (7): C4A, TWF1, C5, C3, C2, C6, ID1
